Gene lists read by software from the paper's tables and supplementary files (Rummagene). Names were converted to human gene symbols, whatever the organism studied; row order is not kept.

Genes (28): ALDH1A1 BTBD3 CRABP1 DUSP4 FHOD3 IGFBP5 KLF5 LHX1 MET NR1D1 NR4A1 NR4A3 PCSK2 PELI2 PER2 PRR5L RCC2 RFTN1 RORA RPS6KA5 SCG2 SERPINE1 SIK1 SIX6 SOCS2 SOX2 TCF12 TOX3
Column: mmc6.xlsx-SOX2-Target_Gene
Caption: Multimedia component 6

Genes (42): ALDH1A1 C3 CREB3L1 DLK1 DRD1 DUSP4 EPHB1 FNDC5 GJB1 GPR37 GRIN2C HR IGFBP5 ISL1 ITGB4 NR1D1 NR4A1 NR4A3 PBX3 PCSK2 PELI2 PER2 PLCH2 PRDM12 RASL12 RFTN1 ROBO3 RORA SCG2 SCN3B SDC4 SERPINE1 SIX6 SLC6A8 SLCO3A1 SOCS2 SOX13 SOX2 SPRED2 SSTR2 TCF12 TGFA
Column: mmc6.xlsx-SOX13-Target_Gene
Caption: Multimedia component 6

Genes (47): ADRA2B AHCY ALDH1A1 ANLN AVPR1A BTBD3 CDC14A CHODL COL25A1 CREB3L1 DDC DUSP4 ECEL1 EIF4B FGD3 FNDC5 GATM GJB1 GPC3 GPR37 HBEGF HRK IGFBP5 ITGB4 NPBWR1 NR1D1 NR4A1 NR4A3 PBX3 PER2 PLCH2 PROK2 RFTN1 RGS16 SCG2 SERPINE1 SLC12A7 SLC6A8 SOCS2 SOX2 SPRED2 SSTR2 SYT17 TCF12 TH TOX3 TRHDE
Column: mmc6.xlsx-TCF12-Target_Gene
Caption: Multimedia component 6

Genes (21): APLN DNER DUSP4 EIF4B HLF KLF5 LGR5 NR1D1 NR4A1 NR4A3 PER2 RORA SCG2 SERPINE1 SIK1 SLC6A8 SOCS2 SPRED2 SSTR2 TH VIP
Column: mmc6.xlsx-CREB3L1-Target_Gene
Caption: Multimedia component 6

Genes (32): ABCA7 ALDH1A1 BTBD3 C3 CYBRD1 DUSP4 EPB41L3 HRK IGFBP5 KLF5 LGALS3 MET NDRG1 NDST3 NR1D1 NR4A1 NR4A3 PBX3 PCSK2 PELI2 PER2 PLK2 PRKCA RCC2 RORA RPS6KA5 SCG2 SH3GL2 SIK1 SLPI SOCS2 SPRED2
Column: mmc6.xlsx-HLF-Target_Gene
Caption: Multimedia component 6

Genes (11): BAIAP2L2 ECEL1 HRK LCAT NR4A3 PBX3 PRDM12 ROBO3 RORA SOCS2 SOX2
Column: mmc6.xlsx-ISL1-Target_Gene
Caption: Multimedia component 6

Genes (14): BTBD3 CDC14A CRABP1 DUSP4 GPC3 HRK PBX3 PELI2 PRDM12 ROBO3 RORA SLC39A6 SOX2 TOX3
Column: mmc6.xlsx-LHX8-Target_Gene
Caption: Multimedia component 6

Genes (6): GJB1 HLF RGS4 SLC12A7 SLC6A8 TH
Column: mmc6.xlsx-NR4A1-Target_Gene
Caption: Multimedia component 6

Genes (23): CASP6 ECEL1 FHOD3 FIBCD1 HLF HRK IGFBP5 ISL1 KLF5 LHX1 NKD1 NR4A1 NR4A3 PELI2 PRDM12 RCC2 RORA SIK1 SIX6 SOCS2 SOX2 SPRED2 TCF12
Column: mmc6.xlsx-PBX3-Target_Gene
Caption: Multimedia component 6

Genes (11): BTBD3 DNER FGFRL1 ITGB4 NR1D1 NR4A1 SCG2 SIX6 SLC6A8 SOCS2 SSTR2
Column: mmc6.xlsx-RORA-Target_Gene
Caption: Multimedia component 6

Paper: PMC6488738
